Source: Rummagene, which extracts columns of genes from supplementary tables. Genes are given as human symbols even where the study used another organism, and not in the table's order.

Genes (317): IL1RAP, KRT23, PRKCB, SLC26A8, USP15, GBP5, CASS4, ICAM3, CCR1, CARD16, PLAU, FCGR2A, AHSP, LILRA6, TLR2, C4BPA, CLEC4D, LITAF, IER5, TFEC, P2RY13, ALOX5, SIRPB1, SLC4A1, FGL2, ZFP36, ARAP2, RESF1, NABP1, NRIP3, VNN2, DAPP1, CDKN3, CD8A, OLIG1, TREML4, C3AR1, ALOX5AP, SNTB1, SELL, LST1, EREG, LAPTM5, SLCO4C1, CCRL2, AQP9, CCL18, LRRC25, TNFRSF10C, CYP4F3, HBA2, LAMP2, IL1A, BCL3, SNX20, TMEM71, SERPINB2, KLF1, FLVCR1, SOD2, CXCL8, EVI2B, ORM2, LILRA5, NFE2, ADGRE1, IRAG2, SLPI, FFAR2, HAMP, IGSF6, SIGLEC5, LCP2, IL24, QPCT, CXCL6, FCGR3B, CYTIP, TPSB2, AIM2, PTGS2, FYB1, GK, GPR183, CYRIB, HCAR2, RGS1, JAML, DEFA4, CSF2RB, APOBEC3A, CCL7, MMP1, S100A12, LCP1, SDCBP, PTP4A1, ITGAX, LYN, CHI3L1, RNASE3, LTF, ADGRG3, SNAPC1, OLFM4, PTPRC, MNDA, CLEC7A, POLQ, SAMSN1, ALAS2, NLRP12, UBXN2B, IL6, FCER1G, IL1R2, MCEMP1, GZMB, MMP13, MEFV, MAK, SLC2A3, IRAK3, P2RX1, HYCC2, AREG, CSTA, FNTA, VAV1, CXCL5, MPZL3, RBM47, MXD1, CXCR1, CLEC4A, SLC7A11, CEACAM1, ADGRE2, SLC11A1, SERPINA1, FCGR1A, TKTL1, LILRA1, CXCR2, SIGLEC14, IL1B, NADK, C9orf72, PLIN5, CKS2, CCL20, GPR65, CR1, ADM, TCN1, CD84, CXCL2, NPL, CD44, UBE2D2, LILRA3, CEACAM3, CLEC12A, EPB42, ADAM8, ADGRE3, PDZK1IP1, PLA2G7, CST7, S100A9, CPA3, CMTM6, CXCL1, TNF, CD300LB, LAX1, HSPA1B, RASSF5, TNFSF13B, CSF3R, SAT1, ASTL, PADI4, SLC16A10, RGPD1, S100A8, IFIT1B, VNN1, ATP23, IDO1, PSTPIP2, MGAM, CEACAM8, LRG1, SLAMF7, OLR1, TREML2, HP, CA1, MELK, TYROBP, LILRB3, CD300A, TNIP3, HBG2, TNFAIP6, TMEM41B, NDC1, HEMGN, HPSE, TBC1D15, BCL2A1, PTPN22, KLRB1, NR4A3, DGAT2, CAMP, HBM, CEACAM4, TLR8, LIPN, AGTPBP1, GPR141, EVI2A, CXCR4, DHRS9, MT1H, PNPLA1, GYPA, CD177, MMP9, RAC2, IL2RG, PLAC8, AMN1, SNX10, HBD, TNFAIP8, CEBPD, TNFRSF9, FFAR3, BPI, RGPD2, GPR84, S100A11, TAAR1, UBE2D1, CTSG, NCF2, UBE2B, PIM1, DMRTC2, CXCL3, GCA, COXFA4L3, PPBP, SKAP2, ADAMDEC1, ATG3, PIK3R5, HBB, FCGR3A, MPO, PGLYRP1, CCL3L3, UBE2W, NEIL3, RNASE2, P2RY10, CYB5R4, CLC, IL1RN, SERPINB1, OSM, SRGN, MMP25, HCAR3, CEACAM6, CCL4, GYPB, CCL3, CD58, NSMAF, S100P, FCAR, C5AR2, HCK, PLXNC1, HAL, PICALM, TAGAP, ANKRD22, LCN2, PI3, DUSP2, SORL1, TREM1, LY96, NLRP3, NAMPT, CD69, BST1, FPR1, ORM1, DEFA1B, H3C12, MMP12, PRDM8, DEFA3, DRC7, OR52A1, PLEK, RGS2, FPR2, PDE3B, SPI1, CLEC4E
Column: mmc9.xlsx-Table_S8-Table_S8_Upregulated_differentially_expressed_genes_DEGs_in_periapical_lesions

Genes (201): CHIT1, TNFRSF13B, FCGR3B, ANXA8, BICDL2, CEACAM3, CCL18, MSC, HCN2, COL23A1, CSF3, PSD4, FAT2, MSLN, LGALS9C, JCHAIN, CXCR5, LAMB3, SYTL1, CALML3, TREM2, POU2F2, LILRB4, PAX5, S100A9, CDCP1, PDZK1IP1, FCRLB, MS4A1, CHAC1, NCCRP1, ST14, KRT5, NUGGC, RIPK4, TNFRSF13C, CPA3, HAMP, XDH, TNS4, KRT6A, DERL3, THEMIS2, IRF4, FCRL3, CHI3L1, DUSP2, GPR55, AQP9, SPRR1B, BHLHA15, MMP13, SLAMF7, C16orf54, CA12, MMP9, SFN, FCRL4, C3, CLCA2, MIXL1, CCL19, COXFA4L3, DACT2, SOCS3, APCDD1L, P2RX1, CXCL6, BPIFB4, TREML2, CSMD2, CD69, MMP12, APOBR, PSAT1, RSPO1, CD53, ITGB6, SIK1, FFAR2, ACOXL, KRT6C, WNT2, IGLL5, ICAM3, NECTIN4, KRT15, FPR2, PITX2, CDH3, TMPRSS11D, CCL4, MZB1, HDC, EGR1, LRRN4CL, POU2AF1, PRSS12, COL17A1, COL4A4, LAD1, PTPRC, PI3, ANXA8L1, ADCYAP1, TRIM29, RGS1, FPR1, LTB, PROC, ILDR1, COL12A1, KRT17, TP73, PYCR1, DSG3, CLDN1, ITGAX, C6orf132, SPRR2D, CYP2S1, PLA2G2D, CAMSAP3, ZBP1, CST7, TPSB2, TFCP2L1, RAC2, LCN2, PTPN7, LAX1, PIM2, SLC18A2, CLEC4C, TACSTD2, CXCL1, NLRP6, IL1RN, CH25H, BLK, NTN1, ADAMTS20, OVOL1, ODAM, JSRP1, INAVA, IL1R2, FCRLA, SERPINA1, LY9, PKP1, CRYBA4, P2RX5, GIPR, SERPINB5, GJB5, S100A14, MMP7, SLC5A1, ADGRE2, SLC7A5, S100A2, SFRP2, CXCL13, TIFAB, BIK, SIGLEC6, KRT13, ARSI, AREG, RHOV, CD79A, CHI3L2, BATF, MACC1, CD5, CSF2RB, CD27, EVPL, TNFRSF8, SPIB, CTSG, PTPRN, DSC3, AQP3, KRT6B, FCRL5, GJB6, LAMC2, KRT14, CXCL5, HSH2D, CD19, MYBL2, HES2, SIGLEC8, KRT16, CHRDL2, ALOX15B, S100A8, ZBED2
Column: mmc9.xlsx-Table_S8-Unnamed_8

Genes (101): GJB5, KRT17, MT1G, CCL19, BICDL2, TFCP2L1, CHIT1, PDZK1IP1, MZB1, RSPO1, KLK11, TNFRSF8, AREG, TMPRSS11A, ANXA8L1, AQP3, ADCYAP1, HES2, ACOXL, NLRP6, PITX1, CSF3, SPRR1B, FCGR3B, NUGGC, CXCL6, CXCL1, COL23A1, SFN, S100A14, IL1RN, PLA2G2D, CLCA2, KRT14, LGALS9C, ST14, SPIB, S100A2, LAX1, COL17A1, RBBP8NL, PKP1, NECTIN4, MMP7, TPSB2, IGLL5, GPR55, POU2AF1, ODAM, COXFA4L3, PLA2G7, DSC3, PI3, IL1A, FDCSP, CXCR4, DUSP2, SERPINB5, C3, KRT19, TNS4, CYP2S1, RIPK4, TRIM29, JSRP1, CCL18, ZBED2, KRT5, LY6D, MMP12, KRT16, ANXA8, FAT2, PLIN5, APOBR, FCRL5, CLDN1, S100A9, DACT2, CHI3L1, RHCG, KRT15, MMP13, XDH, SPRR2F, TMPRSS11D, IRF4, LCN2, TNFRSF17, CALML3, RHOV, ALOX15B, CBLC, KRT13, EVPL, LGALS9B, CD79A, TACSTD2, MAB21L4, KRT6A, PRSS12
Column: mmc9.xlsx-Table_S8-Unnamed_16

Paper: PMC12335967
